Source: Rummagene, which extracts columns of genes from supplementary tables. Genes are given as human symbols even where the study used another organism, and not in the table's order.

Genes (13): ACTB, AFP, BMP4, DPPA3, FOXA2, NANOG, OTX2, PECAM1, POU5F1, PPIA, SOX2, TUBB3, VIM
Column: fcell-10-938709.nxml--Primer
Caption: primers were designed using the software Primer-BLAST (NCBI) based upon sequences available in GenBank (**Table 1**)  General list of primers used to characterize pluripotency and cell differentiationACTBPPIANANOGOCT4SOX2LIFrSTELLAOTX2mOSKMTUBB3VIMPECAM1BMP4AFPFOXA2

Paper: PMC9515551
